Paper: PMC8183022 (part 2 of 2)
Source: Rummagene, which extracts columns of genes from supplementary tables. Genes are given as human symbols even where the study used another organism, and not in the table's order.

Column: b444ce574a36ea827ea5c3be.xlsx-GSEA-C7-Gene_Set_Name
Caption: clustering of the 181 significantly differentially expressed genes between the six patients (Fig. 2b; **Supplementary Table 3**)
Genes (983): FAS, GYG1, FLOT1, IFI44L, RNASEL, RNF175, TSPO, PLK3, PFKFB2, EIF2AK2, MCOLN1, ZNF746, KLF5, PARP9, RTN2, ARAP1, OTOF, UBE2S, GSN, SPTLC2, S100A12, SHISA5, JUN, LY6E, TTC21A, KCNH7, SLC22A15, PARP10, EME2, MICAL1, ATP6V0B, RCVRN, OR52K2, DDX60L, EDN1, ETS2, EPB41L5, IKBKG, MSL3, PML, DHRS9, SLC16A3, TUBB4B, RENBP, ZNF516, CYTH4, CCNB2, ZFP36, GSDMD, CSNK1G2, MT1X, PFKFB3, MKI67, CD274, RIN3, MT1F, TRAFD1, KDM4B, TPX2, GTPBP2, SIRPB1, MDK, TRIM22, FFAR3, PRKD2, GAS7, RAB7A, ARL4A, APOBEC3A, MAD2L1BP, ARFIP1, MX1, KLF4, JAK2, PHLPP1, CKLF, ST14, GRIPAP1, RTP4, AGTRAP, MED25, DTX3L, EPSTI1, SAMSN1, ZC3H12A, MOB3C, TLR2, NR1H2, OAS1, ARID5A, ABCD1, ZNG1F, SMAP2, HEXD, P4HA2, FOS, CD58, LRG1, IRF9, ABHD16A, APOBEC3B, PISD, SEMA4D, MCTP1, TMED1, C1R, MAP2K3, SLC51A, ABHD3, ZC3HAV1, RNASE6, NATD1, GPSM3, PNPLA1, MRPL28, DAPK2, HRH2, NCF1, G0S2, NRBF2, SH2D3C, MID1IP1, SMTN, PATL1, FCGR1A, NCF4, GBP2, GBP6, GLUL, HLA-F, NSUN7, JPT1, LMF2, PLPP3, NRN1, HS1BP3, S100A9, CD163, EGR2, IFIH1, OOSP1, CDK1, LILRB2, RAB5IF, FLT3, MAP1LC3B2, PPP2R5A, PLBD1, MTMR3, DISC1, DGLUCY, PHF11, OR52B4, ASGR2, EXOC6, CORO1A, PLEKHG6, RAB24, ACSL4, TESMIN, IFI35, TNFRSF14, SLC36A1, SLC25A37, SLC6A6, PARP12, ADAP1, ARMH1, VNN1, P2RX1, CETP, CYP1A1, MZB1, PPP1R18, TMEM60, TASL, GLT1D1, CXCR2, HP, PPP4C, IFI16, DYSF, REC8, AURKAIP1, COPE, MTX1, CLIC1, MYD88, LAMP3, PRR14, SLC22A16, SP110, TREM1, NFAM1, CDH23, CTSD, MTF1, GLMP, SH3PXD2B, B4GALT5, DOCK4, PLET1, SOCS3, RASGRP4, LOXL1, DOK1, NINJ1, HTATIP2, TREML4, SLC38A10, IFIT1, ASPRV1, MMP9, ARL8A, KLHL2, ECHDC3, HFE, PHC2, KIAA0319L, ACSL1, RNF149, CHMP2A, IL1RN, CEBPB, HCK, HCAR3, SIPA1L1, TYMP, NOP10, UBE2C, TNFAIP2, ZBTB32, DRAP1, ANKRD22, BNIP5, NT5C3A, KIF1B, GBP1, SLC15A4, RAB33B, ZNF281, ST3GAL2, RIPK3, PPL, HAUS4, STXBP2, TMUB2, ADGRE2, RUMY2, IER2, HORMAD1, IRF7, NUDT16, ASAP1, MAP2K6, HELZ2, TESK2, C4BPA, TMEM150B, RBM47, ARL11, SIGLEC14, UBAP1, TAP1, ALPK1, CYBC1, CFP, STX10, AQP9, WSB1, ARID3A, CENPM, CCNA2, TRIB1, ARHGAP23, TYROBP, NAIP, UBN1, RBCK1, SLC26A8, POR, RERE, LGALSL, TECPR2, LIFR, ZCCHC2, NT5DC2, ATG16L2, SIGLEC5, MCEMP1, CFLAR, EFHD2, FPR2, MXD1, TNFAIP6, NTNG2, TMEM38A, NUMB, GALM, CFD, ARHGAP26, DENND3, E2F8, LGALS3BP, CIMAP1B, FES, ACO1, BTN3A1, GAPT, RAB19, KPTN, SAMD15, MMP19, PELI1, ORAI3, ALAS1, RPH3A, AURKB, VSIR, GINS2, IFI44, C14orf93, NRDC, TMEM255B, KLHL8, SRBD1, CD300A, RNF122, GSDMC, ZBTB7B, IMPA2, TIFA, CKAP4, UBE2J1, EPHB2, C1QB, HLA-E, LYL1, LTBR, SERPINB1, TKT, RHOG, TUT7, FCAR, BATF, RHOT1, TLR5, FOLR3, RTN3, FRAT1, CXCL1, UBALD1, KCNJ15, SIGLEC1, LIN7A, MEFV, USB1, NLRP12, STK40, UBQLNL, HLA-B, PGD, WASF1, MOV10, GADD45G, FN1, SLC8A1, DGAT1, CLEC4E, USP15, IL18R1, CDKN2D, FBXO39, OSM, ITGAX, HSPA1B, RAB32, MYO16, IGF2BP3, LSP1, ZNF200, GRN, TNFSF10, CLMP, GAB2, CSTA, STAT2, ATP6V0C, IFI27, CEACAM3, FRAT2, NAPRT, GPR84, ZNF684, FZD5, ARHGEF40, USP18, C1QC, TIMP2, CARD6, CR1, LDLRAD3, NBN, IMPDH1, ALOX15B, TRIM6, LILRA2, IQSEC1, HSPBAP1, NUP58, PIM1, AGRN, RSAD2, CHGA, CSF3R, OSBPL6, IFIT3, UBE2D1, ELMO2, NOD2, GLRX, ANXA3, KLF6, APOBR, HSPA1A, NPL, GPR141, CASP5, DDAH2, FAM8A1, ULK1, TP53I3, MIDN, AKIRIN2, HK3, HLA-C, LIMK2, FNDC3B, CSF1, STOML1, CDK14, KLHDC8B, HERC6, TGFA, FBXL5, DGAT2, IFT56, SELPLG, AP5B1, C1orf226, ADAMTSL4, MUC1, IRS2, S1PR4, SLC6A13, EVI2B, CNIH4, PLK2, CREB5, SLC19A1, CACNA1A, KBTBD7, FCER1G, FCGR2B, MELK, SORT1, FERMT3, TIMM10, PBX2, RIGI, ZNF438, LY96, IER3, GRINA, GK3, CCNA1, CUEDC1, TNK2, ORAI2, FGD4, GCA, PRMT5, CHRNB2, TLE4, CSGALNACT2, OR52K1, SLC5A9, EPAS1, HIP1, MCL1, S100A6, VSIG10L, MPV17L2, TXNIP, PRR16, TLR6, COL4A2, AANAT, OAS2, AIM2, FAM151B, GNB2, STEAP4, PADI2, CAPNS2, PTTG2, SIRPB2, CYSTM1, XPO6, SRA1, SEMA6B, ITPK1, RGS19, CDC20, OXER1, GMPR, ADM, BIRC5, ADAM17, GPRC5C, MMP8, TMEM88, DAPP1, IRAK2, DLL4, ATP6AP1, CD55, VNN2, UNC93B1, ZWINT, IL17RA, CEACAM4, ABHD17C, MYBL2, IFNGR2, CDA, IFITM3, ADAMTS2, HMMR, TST, CFB, APOL1, RNF135, GRIK5, DACH1, CENPW, ADGRE5, FAM20A, RPS6KA1, TRIM69, AZU1, CLEC7A, MAP3K11, MYO1F, BTN2A1, CTSA, MED16, ABCA1, PYCR1, FCGR2A, IL13RA1, ELL, CEACAM1, S100A11, OAS3, VPS9D1, SBF2, NFE2, TLR9, RNF13, MVP, IFIT2, FLVCR2, MTFR2, TDRD7, ARHGAP27, SLC25A44, KRT23, KCNMA1, ATP6V0E1, PPP4R1, SLC2A3, C2orf66, SHKBP1, PLIN3, RASSF2, SIGLEC16, TCN2, CKS2, ZYX, KIF24, PRKCD, SLC67A1, CARD16, RHBDF2, S100A8, SP100, ARAP3, TMEM154, SBNO2, CDK5R1, ARHGAP24, SFRP1, CSNK1A1L, VEGFA, CCDC13, FPR1, IFITM2, CRACR2B, GADD45B, FOXC1, CLEC1A, GPER1, IL27, SMIM3, MMP25, SIPA1L2, LILRA6, BAMBI, OGFR, BCORL1, BUB1, OPLAH, RGS14, PIK3AP1, SLC3A2, PSTPIP2, INKA2, CLEC4D, SLC68A1, CD53, LRRC4, SERPINE1, ZBP1, TALDO1, HNRNPLL, APBB1IP, CD63, FBXO6, KLHDC7B, TMEM140, PYCARD, FTH1, PPP1R15A, FAR2, G6PD, NFKBIA, IL1R2, CSTB, BCL2A1, CASP1, SPRY2, ELL2, ZNFX1, CMPK2, PRKCE, CR1L, SMTNL1, DRC8, NLRC5, RELB, RILPL2, MYL12A, STX3, CRISPLD2, SHFL, KREMEN1, CCDC9, ISG20, SAMD9L, ADAM19, YIPF1, RIPOR2, MLKL, PAPLN, PLSCR2, SQOR, PRICKLE4, DHX58, SESN2, HLX, SIRPA, TBC1D2, ALOX5, SERPING1, CDC45, DNTTIP1, ESPL1, SAP30, PLPPR2, SLC11A1, GALNS, SEMA4A, RSPH9, PARP14, BCL3, SNX27, NINJ2, CSRNP1, LILRB3, SLA, SLC22A1, RGL1, IDI1, PTPN6, CIRSR, OASL, SH3GLB1, OSMR, CDKN2B, RNASE2, CHMP1A, SLC27A3, SPATS2L, IFITM1, NABP1, IFI6, JAK3, MCM10, ADM2, LRRC25, SLC35A2, ATOSB, ACSL3, FAM89B, ENDOU, KIAA0040, CYREN, PEAK3, CENPU, SMARCD3, MSRB1, HSPA6, TMEM187, CHST15, ST6GALNAC2, PLSCR1, SEPTIN4, HLA-G, CFAP58, SELL, WDFY3, FGF13, STYXL1, DSC2, TRIM21, BST2, NLRC4, MEGF9, KCNE1, ADGRG3, IL1R1, NT5C2, PHGDH, SPI1, SERTAD1, ZNF107, INAFM1, ATP6V0A1, ERLIN1, KCNE5, BAZ1A, NFIL3, SLC22A4, RNASEK, SMIM10, DHRS12, SLC9A8, PYGL, ARRB2, TSEN34, BASP1, ICAM1, DDX60, IFT20, C3AR1, TANK, CHKA, HESX1, VASP, ENTPD1, MYO10, ITGA7, RRM2, COL9A2, ZDHHC18, ISG15, DDIT3, RAPGEF3, BST1, GNG5, TIAM2, SECTM1, ARHGEF11, SLC1A3, VMP1, FAM89A, ELOVL3, KDM6B, RFX1, MSRB2, BTN2A2, PDLIM7, USP3, LHFPL2, STS, SERPINA1, OSTF1, H1-10, SOCS1, NDUFB3, DUSP1, IRAG1, NQO2, DOK3, QPCT, JDP2, STAT3, HCAR2, WAS, ETV7, CSF2RB, RNF24, SLC16A5, NR1I3, LMNB1, LYRM1, C19orf38, CYBA, VAMP5, NAPA, GUCY2D, RRAGD, CCL20, UPB1, TCIRG1, TBC1D8, JCHAIN, TNFRSF1A, ADAM8, MX2, CTRL, TAFA2, TUBB2A, CASP4, RALB, MYO7B, ADCY4, GNA15, FTL, TFE3, RMI2, TNFRSF10C, MT2A, HDAC5, JUNB, BRCA1, TFEB, PTK2B, MBOAT7, SCARF1, LAT2, LOXHD1, ZSWIM4, MEF2A, UBE2R2, CAPG, PXK, FFAR2, VWA7, CDCA5, SEPHS2, OSCAR, CD59, CTBS, TUFT1, NAMPT, CYRIB, BATF2, FCGR3B, XAF1, MNDA, E2F2, C1orf162, ZNF117, POLB, ERV3-1, ECE1, GPX1, FKBP9, IL10, MARCKS, SAT1, OSGIN1, CACNA1E, NEU1, GK, HMGB2, PRRG4, ST3GAL4, S100P, ERF, MAPK14, DNAAF1, BRI3, IL10RB, MTG2, MKNK2, MXD3, TXN, ABCA7, IFNK, CEBPD, ARHGAP9, SOWAHD, HLA-A, PFKFB4, DBN1, CHMP5, STAB1, RESF1, KIFC3, KCNJ2, SRGAP2, PNPLA2, TK1, JUP, NCF2, BEST1, KIAA2013, DEDD2, LRRN2, NECTIN2, BCL6, HERC5, RAB43, PSMB9, STK3, MAP1LC3B, KIAA1958, APOL2, TLR4, ARLN, NMI, APOL4, USP32, APOM, MIIP, RARA, UPF1, TRIM25, SULT1B1, PLXNC1, PANX2, DHRS7B, UBE2L6, NADK, SRGAP2B, TMEM165, RAF1, SLC25A34, PADI4, TNFAIP3, RASL11A, FGR, USP10, CPEB3, SLPI, NEDD9, CAMP, BLVRB, GAA, PLEKHM1, GPR27, PRAM1, RNASE1, CLEC12B, CADM4, CXCR1, INSR, DRAM1, C1RL, HAL

Column: 413631c879bc784fbe4b8623.xlsx-Significantly_regulated_genes-Gene
Caption: of 2026 genes was elevated in COVID-19 patients compared to non-COVID controls (Fig. 1c; **Supplementary Table 2**)
Genes (722): KCNH2, RNF144B, NOXRED1, GBP3, ADAMTS5, KCNA6, RASGRP1, KIAA0040, DYNC2I2, AKT3, MCM10, SMIM14, MPO, TYMP, SKAP1, CD69, CACNA1I, OAS1, TRNP1, OLFM1, LDOC1, TXLNB, CTSG, IFIT3, CD28, RTP4, AURKB, PZP, HEXIM2, NMI, EPCIP, EPGN, EEIG1, EFNA1, CD6, SDC4, TROAP, ZNF483, STAP1, TRIM69, ACSM3, SOWAHD, ANG, IFIT2, CCDC62, ARMC12, DUOX1, CDC45, NETO1, P2RY10, AIM2, SMPD3, TIAM1, DHX58, CPAMD8, MFHAS1, CYSLTR2, NR5A2, FN1, BAMBI, TCEA3, QNG1, CXCL11, IRF2BPL, BIRC5, HLA-DOB, ZBTB16, DIRAS1, JAKMIP1, EDAR, IFI6, CHMP5, IFIH1, ZAR1L, RPH3A, EPSTI1, OAS3, SCN5A, IFIT1, NTRK1, GPR174, AMIGO1, CEACAM1, ELOVL4, SEZ6L, CMYA5, BMX, RAB13, DACH1, ZNF441, EPHX2, KIF21A, MOCS3, ZBED2, GOLGA8B, TP73, ABCD2, PLEKHB1, CA6, FOXC1, ABLIM1, MTARC1, SPEF2, HPCAL4, ZNF573, ZNF230, ISM1, H3C4, ZNF844, HMCN1, CD5, EVL, RRM2, CCDC85C, DPP4, TPTEP2-CSNK1E, TSEN54, KLF12, CLMP, KRCC1, AGTRAP, TIMM10, H4C8, PAPPA, SLC1A3, GBP1, TCF7, DUSP2, ABCB1, CARD6, TRABD2A, IL18R1, TMEM178B, PMEL, ADAM23, SMARCD3, APOL1, ANKUB1, RNF135, ZNF831, USP51, CDHR3, ADAMTS2, WNT10B, GIMAP4, ZNF93, STXBP1, DAAM2, NEXN, RMI2, TPST1, SPATC1, DOK6, FKBP5, CALCRL, ANLN, CRTAM, ADORA2A, TGFBR3, ASPH, ADAMTS10, PTPN13, SLC26A8, SSPN, C21orf140, EXO1, HESX1, CD200R1, IL5RA, UBE2L6, SCRG1, PTPRN2, RIGI, ARL4C, TXK, AMN1, HOOK1, IL1B, SLC22A15, OTOF, ENPP3, PARP11, MAB21L3, MAST4, TRPC1, GINS1, CCNA2, IFI35, TAFA1, CXCL5, FAM184A, GDPD3, ZNF208, CXCL10, CASD1, ZXDA, TERB2, CAPN5, PCDH9, DDX21, OIT3, MARCHF3, DHRS9, OLFML2A, OXNAD1, CDHR1, SERPING1, EGR1, ANK3, TDRD9, CCNB1, DTX3, FOSB, ZNF608, TMEM140, MID2, RNF122, H2BC17, LILRA6, KLRB1, ACVR1C, IKZF2, CLEC4E, TFCP2L1, PHC1, NFKBIZ, CDC6, ROBO3, TMEM8B, PASK, KL, SLC2A8, C1orf115, CACNA1A, MYO7A, CUX2, PLXDC1, ZAP70, GCSAML, PTPRM, DOCK9, DYRK2, VAMP5, AANAT, TNF, UBASH3A, SRGAP3, USP18, CAPG, PSTPIP2, FBLN7, HKDC1, KIF2C, DHCR24, SLFN12L, BTN3A1, CABP4, MAGEE1, RNF157, KLHDC7B, LMO7, UBE2C, KIF18B, TRIM5, ZNF442, DOK4, CD247, LHFPL2, MKRN2OS, C3AR1, PCNX2, PLTP, VNN1, BTN1A1, CD3D, SAMD9L, SALL2, FAM229B, TCN2, PML, TDRD7, TMEM120B, ETV7, SFRP2, TAF13, CAVIN1, HLF, GCNT4, FAM124B, GGH, TRAT1, FAP, TC2N, CES1, IFI44L, GUCY2D, CDC20, ZSWIM5, ZBTB32, RNF125, H4C4, E2F8, PI4K2A, CXCL8, TLE2, PLPP3, FAM174B, BATF2, TMEM116, TBC1D4, MAF, LRRN3, LRRN1, IL7R, GPRIN3, PYHIN1, MAP2K6, GAMT, AP3M2, ALOX15B, ANKS6, OBSCN, MELK, NPTXR, LGALSL, SAMD3, DDX60, PFN4, PARP14, NEK10, OR2B6, GBP6, NAV2, ETS1, CD2, CCDC141, ANKRD22, GINS2, HDC, RSAD2, DSEL, KLHL8, MS4A2, C9orf40, ANKRD42, ICOS, KIAA1671, CD3G, FBXO32, PSMB9, HMGB2, TIPE2, NAP1L3, ZNF662, CYP3A5, NTNG2, FRMPD3, RNASE1, ALOX15, SPRY2, OAS2, ASAH2B, EYS, EDARADD, ZNF540, ZNF496, PARP9, FAAH2, DBNDD1, TESPA1, GPR171, INKA1, OLAH, IFI27, MT1F, NAT1, MTUS1, NSUN7, C1QC, CTLA4, STAT2, HSD17B13, MATK, PTGDR2, RGS16, H2BC5, CMPK2, KCNA3, PRKCA, TMEM119, NFATC2, NUF2, TSHZ2, CD3E, CKAP2L, CACNA1C, MACIR, CD8A, LY6E, RGS1, SAMD4A, NUAK1, FRMD3, IFIT5, DUSP8, LEF1, PAQR6, RASGEF1A, POU5F1, BCL11B, BNIP5, PHF11, BST2, PLVAP, MCEMP1, KCTD7, IL15, GLDN, AXIN2, GLMP, COL9A2, STMN3, PRR5L, MORC4, GCSAM, TMIGD3, ACBD7, GOLGA7B, PLAAT5, RGS18, C14orf132, ZNF793, STOML1, NBN, RTKN2, B4GALT4, DUSP4, DENND11, C3, SGSM1, GIPR, CYSLTR1, SH2D1A, TIMP3, CLIC5, C11orf68, COL10A1, SLC22A1, VSIG4, BTN3A3, HERC6, APOBEC3A, AMPD2, MOV10, PLAU, TMEM60, SLC5A9, BUB1, AZU1, KIF11, EPCAM, PARP12, FHOD3, CAMK2N1, GALM, CCDC136, PLSCR1, BICDL1, PRPF40B, RCAN3, POLR3GL, NECTIN3, GATA3, PLN, ADTRP, CDH24, ITPKC, STAT1, TASL, FMNL3, TNNT3, PANK1, PPEF2, SPTLC2, CTSF, SIGLEC1, RORA, DOCK3, FBXO39, IGSF9B, TBC1D8, CD8B, GPR82, YPEL4, GAREM2, GPRASP1, TAS2R4, IL18RAP, SEPTIN4, ITGB8, UBAP1L, WSB1, KIAA1958, BTN2A2, SLC5A5, RASGRF2, LCK, APOL2, ADGRD1, PRKCE, NMT2, CD163, MCOLN3, GTSE1, YES1, CCR8, PRRG4, MYO1B, C17orf100, THEM4, C16orf95, SDC3, IFI44, NPR2, TRIM21, IFI16, HNRNPLL, UGT2B11, TNK1, C2, JUN, KIAA1614, E2F2, NOTCH4, RMI1, SPATS2L, ENO2, AGAP1, GYG1, APOL6, LINGO2, CFB, GPR19, SAMD9, CD84, TRIP13, CDCA5, ME3, MLLT3, LRATD2, DUSP10, ESPL1, ACO1, SMTNL1, ABCG1, NR3C2, MT1X, ZCCHC2, APBB1, ACVRL1, DNAH3, MYLK3, NT5C3A, PAWR, TNFRSF25, ITK, MACROH2A2, CD163L1, ZBP1, JUP, IL2RA, RNASE3, DHRS3, CD96, HERC5, SLCO2B1, NHLH1, C1QB, GEN1, IFNG, UBQLNL, HSPA6, DRC8, IFITM1, INHBB, ANO9, EPHA1, RNF207, RRP12, ALS2CL, GRB10, PLK3, NELL2, CCDC121, SLC4A7, ATP8B2, MCAT, GPNMB, TLR5, THBS1, IL21R, BUB1B, KIF5C, CLEC4D, ZNF366, DHRS7B, SBK1, NR4A2, CA12, SCART1, SHISA5, THEM5, SAP30, SLPI, CCNA1, SLC16A10, ARL10, SYTL2, RUMY2, SPOCK2, VSIG1, SLC29A1, KLHDC8B, IFITM3, SIGLEC8, AMPH, SLC14A1, PKIA, ZNF684, RNASE2, NWD1, LGR6, FCER1A, MCM2, LGALS3BP, MTCL3, MAP1LC3B2, ACSL6, PRH2, AKAP12, CPA3, PATJ, IRGM, CFAP210, COLGALT2, MX1, HRH4, TRMT1L, PLCG1, DLL4, EGR3, PNMA3, XAF1, CACNG8, TNFSF10, INPP4B, EPB41L5, EIF2AK2, RAB3A, CACNA2D2, GNL1, GAPT, TRAF1, TRIM2, TAFA2, MYBL2, AMIGO2, HPN, DDAH2, CC2D2B, SEMA4C, HELZ2, SORCS3, FBXO6, KLHL3, CACNA2D3, SRBD1, DNAI4, THEMIS, ERLIN1, SFRP1, ST8SIA1, TRIM22, KCNE1, POC1A, MAOA, TRIM6, GATA2, CCR4, FAM169A, ZDHHC19, ARL4A, AGRN, MYBL1, CYP7B1, BEX2, EPHB2, TIGIT, CDC50B, TNFAIP6, CAMK4, PLCXD2, ZNF396, SOCS5, NAP1L2, CD40LG, IRGQ, MT2A, ARHGEF37, DTX3L, IRAK3, LRIG1, KPTN, NLRC3, FAM153A, TRAFD1, G0S2, MAP9, SEPHS2, MTMR8, UPB1, OASL

Column: 413631c879bc784fbe4b8623.xlsx-GSEA-H-Gene_Set_Name
Caption: of 2026 genes was elevated in COVID-19 patients compared to non-COVID controls (Fig. 1c; **Supplementary Table 2**)
Genes (95): RIGI, OAS2, CMPK2, FN1, OAS1, SOCS5, TNFAIP6, IFIT1, HPN, IL15, VAMP5, CAPG, BST2, PARP9, LY6E, HELZ2, APOL6, UBE2L6, ANG, CXCL11, MT2A, NMI, C3AR1, SSPN, SERPING1, GBP6, PLSCR1, IFIH1, ARL4A, PARP14, RTP4, CDC6, LGALS3BP, MOV10, CXCL10, TRIM5, XAF1, USP18, STAT2, IFIT3, CALCRL, TIMP3, EFNA1, HERC6, HLA-DOB, TPST1, TDRD7, SLC22A1, TNFSF10, C1QC, TRIM21, IFI44, IFITM3, GALM, C2, DDAH2, IL18R1, EIF2AK2, MX1, SAMD9L, ACVRL1, INHBB, VNN1, IFI44L, SAMD9, RGS16, IFIT2, PARP12, DHX58, SDC4, IL18RAP, RSAD2, TMEM140, PSMB9, TRAFD1, JUP, ZBP1, CES1, PLPP3, DDX60, IFITM1, OASL, IFI27, CFB, MAOA, PML, OAS3, STAT1, EPSTI1, UPB1, C3, BATF2, RNF144B, IFI35, THBS1

Column: 413631c879bc784fbe4b8623.xlsx-GSEA-C2-Gene_Set_Name
Caption: of 2026 genes was elevated in COVID-19 patients compared to non-COVID controls (Fig. 1c; **Supplementary Table 2**)
Genes (179): SLC1A3, CA12, CLEC4E, LGALS3BP, C1QC, CMPK2, BATF2, SDC3, SAMD4A, DHX58, IFITM1, STAT1, MT1X, EPHB2, CXCL11, HLA-DOB, LY6E, MELK, HSPA6, H2BC5, IFIH1, CALCRL, SERPING1, USP18, GBP6, TASL, FOXC1, HESX1, AGRN, CFB, APOL2, HERC6, HMCN1, IFI44, RTP4, IRF2BPL, ZBP1, FAP, JUP, KLHDC8B, RGS18, IFI6, LILRA6, H3C4, SOCS5, LGALSL, RNASE3, EPSTI1, TRAFD1, KIAA0040, PSTPIP2, PARP9, TMEM140, EIF2AK2, HELZ2, C2, MARCHF3, EPCAM, PLSCR1, TIMP3, BTN3A3, SLC26A8, MOV10, ZNF844, H2BC17, PML, CHMP5, ANKRD22, PHF11, RSAD2, C3AR1, SSPN, VNN1, THBS1, BAMBI, TNFAIP6, TYMP, DDX60, IFITM3, GBP1, EFNA1, RIGI, PARP12, IFI35, DHRS9, KLHDC7B, DTX3L, VAMP5, GALM, IFIT5, NAV2, DDAH2, HNRNPLL, ZCCHC2, MAP2K6, NEXN, CXCL10, ZBTB32, SHISA5, CLMP, ZDHHC19, NT5C3A, OAS2, GRB10, TRIM6, TDRD9, UBE2L6, IFI27, CTSG, TMIGD3, STOML1, CLEC4D, PSMB9, AIM2, WSB1, GPNMB, MACIR, OAS1, RGS16, CEACAM1, SPRY2, IL15, TRIM21, IFI44L, SIGLEC1, SPATS2L, TRIM69, NMI, C3, LHFPL2, SEPTIN4, QNG1, PARP14, CACNA1A, OASL, TRIM5, STAT2, FN1, C1QB, SAMD9, IFIT3, GBP3, ZNF93, TNFSF10, SAMD9L, APOL1, CES1, SDC4, HERC5, ARL4A, MT2A, PCDH9, SPTLC2, STAP1, IFI16, BST2, RNASE2, MX1, SEPHS2, TDRD7, RNF122, FBXO6, CCNA1, IFIT2, UBQLNL, GAPT, NBN, TRIM22, ETV7, APOL6, IFIT1, PRKCE, BTN3A1, OAS3, XAF1, CD163, KPTN, APOBEC3A, ZNF442

Column: 413631c879bc784fbe4b8623.xlsx-GSEA-C5-Gene_Set_Name
Caption: of 2026 genes was elevated in COVID-19 patients compared to non-COVID controls (Fig. 1c; **Supplementary Table 2**)
Genes (146): TRIM6, UBE2L6, TIMP3, HMCN1, POLR3GL, THBS1, C1QC, CHMP5, EIF2AK2, MOV10, FAP, AANAT, IFIT2, IFIT1, USP18, PARP14, C2, RNASE3, DHX58, APOL2, SDC4, IL18R1, NMI, GBP1, FOXC1, AIM2, RSAD2, IL15, TNFAIP6, MCEMP1, MT1X, STAT1, JUP, CD163, HSPA6, IRAK3, GYG1, LY6E, IFIH1, NBN, MYBL2, MX1, NT5C3A, H2BC7, PSMB9, GGH, OAS1, DACH1, CALCRL, PARP9, H2BC6, MACIR, MT2A, GBP3, BTN3A1, CLEC4E, SFRP1, RIGI, H3C4, RNF135, IFIT3, HMGB2, PLSCR1, TRIM22, APOL1, GAPT, MAOA, OAS2, H4C4, SERPING1, SPRY2, OAS3, MCM2, INHBB, PML, OASL, IFI44, ZBTB16, BMX, C3AR1, CTSG, CEACAM1, CYSLTR1, CFB, TPST1, TLR5, HLA-DOB, IFI16, PTPRN2, TIPE2, CXCL11, IFI27, XAF1, BST2, BTN3A3, PLVAP, DTX3L, IFITM1, GBP6, SLPI, GPNMB, CMPK2, IFI35, BATF2, IFITM3, C3, ZBP1, TASL, AZU1, EXO1, RTP4, VSIG4, STAT2, CLEC4D, ALOX15B, ANG, C1QB, TRIM5, CXCL10, PRKCE, IFIT5, VNN1, BIRC5, IFI44L, BTN1A1, MPO, TRAFD1, STAP1, LGALS3BP, DDX60, TRIM21, TMIGD3, IL18RAP, H4C8, NR5A2, PAWR, SIGLEC1, FKBP5, RNASE2, APOBEC3A, MYLK3, SOCS5, HERC5, IFI6, FN1, BTN2A2

Column: 413631c879bc784fbe4b8623.xlsx-GSEA-C7-Gene_Set_Name
Caption: of 2026 genes was elevated in COVID-19 patients compared to non-COVID controls (Fig. 1c; **Supplementary Table 2**)
Genes (217): ANKRD22, C3, CXCL10, RMI2, MCM10, CDC20, RRM2, EPHB2, SRBD1, IFI44, IFIT5, TMEM60, RUMY2, BTN3A3, IFI6, BNIP5, VAMP5, ZDHHC19, ACO1, AANAT, SLC5A9, NSUN7, C2, FRMD3, MYBL2, EIF2AK2, MX1, GAPT, JUP, IL18R1, OAS3, MELK, TRIM6, NT5C3A, STAP1, TASL, ZNF684, SAMD4A, PHF11, MOV10, TBC1D8, SMIM14, LY6E, CACNA1A, BAMBI, DTX3L, OTOF, TIMM10, SLC22A15, TRAFD1, APOBEC3A, TRIM5, HNRNPLL, TCN2, IFI44L, CLEC4E, SFRP1, NTNG2, CYSLTR1, PARP11, ZBP1, TRIM21, DLL4, CLEC4D, OASL, GBP3, ZNF496, H2BC5, E2F8, DRC8, USP18, SIGLEC1, HLA-DOB, NAT1, HERC5, IFIT1, EPB41L5, LGALSL, STOML1, PML, IFIT3, RSAD2, KLHDC8B, XAF1, HELZ2, CES1, STAT2, AGTRAP, CMYA5, PARP14, ZNF366, SOWAHD, BATF2, GYG1, ZCCHC2, CCNA1, CHMP5, UBQLNL, MT2A, UBE2L6, GINS1, TMEM140, BIRC5, UBE2C, RIGI, KIAA1958, APOL2, AGRN, CXCL11, HERC6, CFB, CDCA5, IFI16, KPTN, SHISA5, TRIM69, HSPA6, OAS1, IFI35, NEXN, PRKCE, CD163, BTN2A2, SEPHS2, UPB1, LHFPL2, IL15, C1QB, MAP2K6, RNASE2, SERPING1, KLHDC7B, DHRS7B, PSMB9, GALM, RNF135, TXLNB, MT1X, H4C8, BTN3A1, SMARCD3, ERLIN1, GIMAP4, STAT1, KIAA0040, SLC26A8, TYMP, SLC1A3, DDX60, TNFSF10, FOXC1, LGALS3BP, SMTNL1, OAS2, SEPTIN4, SDC3, CMPK2, TIPE2, PARP9, SAMD9L, PARP12, C1QC, MCEMP1, NMI, BUB1, EPSTI1, PLVAP, APOL1, IFITM1, WSB1, IFI27, FBXO39, TLR5, FBXO6, KIF2C, TAFA2, GLMP, DHX58, GBP6, CLMP, PSTPIP2, BST2, CARD6, C3AR1, DHRS9, IFIH1, SPTLC2, KCNE1, CDC45, HESX1, CAPG, H3C4, NBN, E2F2, RTP4, AIM2, ETV7, TRIM22, ADAMTS2, TDRD7, SLC22A1, SPATS2L, FAP, PRRG4, ZBTB32, CEACAM1, RNF122, APOL6, DDAH2, PLSCR1, GBP1, MT1F, LILRA6, TNFAIP6, SAMD9, IFITM3, IFIT2
